Paper: PMC6794349
Gene lists read by software from the paper's tables and supplementary files (Rummagene). Names were converted to human gene symbols, whatever the organism studied; row order is not kept.

Column: fendo-10-00683.nxml--MCR
Caption: MC2R and MC4R to 60% identity between MC4R and MC5R (27). As shown in **Table 2**  The distribution of the MCRsMC1RMC2RMC3RMC4RMC5R
Genes (5): MC3R, MC5R, MC1R, MC2R, MC4R
